Paper: PMC9274761
Gene lists read by software from the paper's tables and supplementary files (Rummagene). Names were converted to human gene symbols, whatever the organism studied; row order is not kept.

Column: id2c00232.nxml--Unnamed_0
Caption: with 3-fold serial dilution starting at 50 μM solutions to determine their inhibitory potency (**Table 1**)  Inhibition Values (IC50, μM) by 2, 3, and 6 against the 11 HDAC IsoformsHDACsHDAC1HDAC2HDAC3HDAC4HDAC5HDAC6HDAC7HDAC8HDAC9HDAC10HDAC11
Genes (11): HDAC1 HDAC10 HDAC11 HDAC2 HDAC3 HDAC4 HDAC5 HDAC6 HDAC7 HDAC8 HDAC9
